Paper: PMC7563235
Source: Rummagene, which extracts columns of genes from supplementary tables. Genes are given as human symbols even where the study used another organism, and not in the table's order.

Column: genes-11-01005.nxml--Nearest_Gene
Genes (5): HNRNPA3, ZNF385B, TENM2, PLEKHM3, C1QBP
